Paper: PMC13774463
Source: Rummagene, which extracts columns of genes from supplementary tables. Genes are given as human symbols even where the study used another organism, and not in the table's order.

Column: 44318_2026_947_MOESM1_ESM.docx-0-Gene
Genes (55): USP27X USP54 USP35 USP3 USP34 USP46 USP32 USP42 USP19 USP6 USP49 USP51 USP2 USP40 USP48 USP11 USP10 USP20 USP28 USP38 USP24 USP50 USP7 CYLD USP43 USP13 USP26 USP22 USP12 USP30 USP37 PAN2 USP15 USP16 USP5 USP4 USP1 USP14 USP17L2 USP33 USP25 USPL1 USP8 USP36 USP9X USP45 USP44 USP39 USP47 USP29 USP31 USP53 USP9Y USP18 USP21

Column: 44318_2026_947_MOESM13_ESM.pdf-4-Unnamed_5
Genes (5): GAPDH TM9SF3 MYC KDM1A USP28
